Gene lists read by software from the paper's tables and supplementary files (Rummagene). Names were converted to human gene symbols, whatever the organism studied; row order is not kept.

Genes (7): ID1, KRT1, KRT20, KRT23, KRT4, KRT5, KRT7
Column: medscimonit-24-2639.nxml--Unnamed_6
Caption: of 26 children with ASD and 11 of their siblings who were without ASD (**Table 2**)  Characteristics of the study participants with autism spectrum disorder (ASD), and their unaffected siblingsIDK1K2K4K5K6K7K8K12K13K20K23

Paper: PMC5946742
